Paper: PMC4451551
Gene lists read by software from the paper's tables and supplementary files (Rummagene). Names were converted to human gene symbols, whatever the organism studied; row order is not kept.

Column: srep10682-s2.xls-GPCRMax_panel_results-GPCR_ID
Caption: Supplementary Data S1
Genes (156): AVPR2, P2RY2, NTSR1, ACKR3, NMBR, CCR2, MC1R, SSTR5, HTR1A, VIPR2, PROKR2, TACR1, PRLHR, FPR1, NPBWR2, CRHR2, GLP1R, CCKBR, HTR1F, PTGDR2, FPR2, HTR2C, BDKRB1, OPRD1, CRHR1, HRH1, PTGER3, MC5R, C3AR1, CHRM5, OPRK1, TACR3, LPAR3, CNR1, UTS2R, PROKR1, GRPR, HRH3, GIPR, CCR7, MTNR1A, CX3CR1, PTGER2, CCR5, PTAFR, S1PR5, CCR10, BRS3, ADRB1, CXCR3, SSTR1, CHRM2, GCGR, CHRM4, LHCGR, HTR1E, CCR8, FFAR4, OXER1, C5AR1, S1PR3, DRD1, ADRA2A, NPBWR1, KISS1R, LPAR2, ADORA3, HCAR2, ADRA2B, LPAR5, F2R, NPY2R, S1PR4, FSHR, QRFPR, CCR3, NMUR1, P2RY1, AVPR1A, MLNR, P2RY11, GPR183, CHRM3, MCHR1, PTGIR, ADCYAP1R1, PTGFR, CCR6, F2RL1, DRD4, MRGPRX2, CXCR5, MC3R, P2RY4, CXCR4, OPRL1, GALR2, CHRM1, AVPR1B, GLP2R, CCR4, MRGPRX1, FFAR1, PTGER4, EDNRB, CXCR1, CXCR6, CALCR, MC4R, DRD3, GPR119, SCTR, ADRA2C, HTR5A, GPR35, ADRB2, P2RY12, NPY1R, CCR9, CMKLR2, TACR2, P2RY6, C5AR2, HCRTR1, MCHR2, HRH2, CXCR2, AGTR1, APLNR, HCRTR2, ADRA1B, RXFP3, TRHR, SSTR3, BDKRB2, OXTR, PTH2R, OPRM1, CMKLR1, DRD5, TBXA2R, S1PR2, HTR2A, HTR1B, HRH4, GALR1, EDNRA, VIPR1, F2RL3, LTB4R, CCKAR, PTH1R, SSTR2, HCAR3, NPFFR1, CNR2

Column: srep10682-s2.xls-OrphanMax_panel_results-GPCR_ID; srep10682-s2.xls-OrphanMax_panel_results-GPCR_ID_1
Caption: Supplementary Data S1
Genes (71): GPR31, TAAR5, GPR132, MRGPRD, SUCNR1, GPR84, GPR135, GPR149, GPR83, GPR85, ADGRA1, GPR39, GPR141, GPR151, GPR143, GPR17, GPR148, GPR162, GPR61, LGR4, GPR65, GPR6, GPR55, GPR12, GPR173, GPR161, CCRL2, MRGPRE, GPR27, GPR18, GPR32, GPR107, GPR176, GPR4, ADGRB3, LGR6, MRGPRF, ADGRB2, GPR37L1, ADGRB1, GPR50, GPR157, GPR78, GPR3, GPR152, GPR26, GPR75, GPR139, ACKR5, GPR142, GPR52, LGR5, GPR171, MRGPRX4, ACKR1, GPR146, GPR45, GPR88, GPR150, P2RY8, LPAR4, GPR15, GPR37, GPR20, GPR101, GPER1, ADGRG3, GPR137, OPN5, GPR25, OXGR1
